Paper: PMC8261165 (part 4 of 6)
Source: Rummagene, which extracts columns of genes from supplementary tables. Genes are given as human symbols even where the study used another organism, and not in the table's order.

Column: mmc4.xlsx-Module_gene_list-V33
Genes (150): ABHD17A, ACSS2, ACVR1, ACY1, ADAM28, ARHGEF6, ATP10B, ATXN10, BABAM1, BBS10, BCOR, CACYBP, CCL23, CCR9, CDCA7, CDK13, CFB, CHMP6, CLDN15, CNNM3, COL1A2, CR2, CTSG, CXCR5, DBT, DGCR6, DGUOK, DHX29, DUSP5, ECPAS, EGR1, EIF4A3, EMP1, EPG5, ESAM, FASLG, FBXL6, FGD4, FHIP2A, FKBP15, FKBPL, FPR2, GALM, GH1, GNL3L, GPNMB, GPR141, GPR68, GTPBP1, GTPBP3, GYPE, HADH, HCST, HERC5, HLA-DOA, HOXA9, ICAM1, ICOS, IL2RB, INTS10, IQCN, ITGB3, ITM2C, KNL1, LILRA2, LRRC32, LTAP1, LTBP3, LY96, MAN1A1, MANSC1, MAP3K7CL, MCM7, MCM8, MIGA2, MNDA, MPO, MPRIP, MTFP1, MTIF2, NAGPA, NARS2, NAT1, NCAPG2, NDUFV3, NICN1, NLRP1, NOL8, OBI1, OSBPL10, OTUD1, P2RY1, PCDHB14, PDPR, PIGH, PLAC8, PLEK2, PLPPR2, POLR1C, POLR3GL, POP7, PRDM10, PRKCA, PRKCH, PRSS33, PSEN1, PVALB, RASD1, RBM11, RETN, RFXAP, RHOH, RHOU, RNF19B, RWDD2B, SENP7, SF1, SLC22A2, SLC39A3, SLC43A2, SLC7A7, SLCO3A1, SNCA, SPC25, SPOCD1, SPRYD3, SRBD1, SRSF11, SS18, STAMBP, STARD10, TBC1D9, TBPL1, TCL1A, TENT2, TK1, TMEM126A, TMEM263, TMEM42, TOP2A, TOX4, TRIP12, TRIR, TTYH3, USP36, VCX2, VMO1, WDR19, ZBTB7A, ZNF823

Column: mmc4.xlsx-Module_gene_list-V34
Genes (140): ABHD12, ACHE, ACOX1, AGPAT4, ANKRD12, ARHGEF19, ATP5F1B, BCL6, BMP2, BRCA1, CAVIN2, CD24, CD28, CD68, CD8A, CEP68, CHP1, CLEC1A, COL1A1, COL6A3, COX8A, COXFA4L3, CSF2RB, CSF3R, CXCL1, CXCL9, DDX42, DERL2, DHX58, DMAC2L, DNAJB9, EIF4G3, ELOVL7, EXOC7, FAM131C, FBXO41, FNIP1, FREM2, GATAD2B, GCDH, GLYCTK, GMDS, GRN, HLA-DQA1, HLA-DQB1, HPSE, IL1R2, IRAK3, ITGA5, ITPKA, KIF20A, KL, KYAT3, LDAF1, LILRB2, LPAR6, LRATD2, LYST, MAF, MAPK4, MAPK6, MARCKS, MBOAT2, MCM4, MCM6, MCRIP2, MGLL, MPP1, MTMR10, MYO1C, NCOA7, NCR3, NETO2, NOD2, NOL11, NPRL2, NT5E, NUP58, P2RY11, PACRG, PAX5, PDXK, PGK1, PIGW, PIK3AP1, PIK3R5, PLD4, PPHLN1, PPP1R16B, PPP2R1B, PPP2R5D, PRELID1, PRF1, PRR5, PSMD4, PTPRC, RAB24, RAB29, RAB9A, RADX, RAP1GDS1, RASSF5, RNF43, RPL4, RRAS2, RUNX2, S1PR3, SATB2, SCYL3, SDC1, SH2D1A, SIGLEC1, SIGLEC7, SKA2, SLC24A1, SLC25A19, SLC26A11, SLC37A3, SMN1, STMN1, STX16, SWT1, TADA2A, TEAD2, TICAM1, TMEM109, TMEM64, TOR2A, TP53, UBALD1, UBE2T, WDFY3, WDR20, WDR43, XK, YARS2, ZCCHC3, ZMIZ1, ZNF544, ZNF77

Column: mmc4.xlsx-Module_gene_list-V35
Genes (134): ABCA8, ADAM7, ADCY9, AGPAT1, ANKRA2, APOBEC3B, ASB1, ASB3, ASPH, ASPSCR1, ATF3, ATP5MC1, BANP, BBS10, BTK, CABLES2, CASP10, CASP5, CCZ1B, CD6, CD9, CEACAM1, CENPN, CLEC2D, CLEC5A, CLIP3, COL6A1, COL6A2, COLEC12, CREBZF, CX3CR1, CXCR2, DHCR24, DHDH, DRAP1, DTL, E2F5, EEF2KMT, ENC1, ERLIN2, FAM111A, FFAR2, FLCN, FUT8, GAA, GHITM, GOLM1, GPSM1, GTF2A1, H3C7, HELQ, HOMER2, IFI30, IGH, IL1RN, IL32, IL3RA, ITGAX, ITPR3, KATNAL1, KIF20A, LACTB2, LCK, LHFPL2, LRRC23, LRRFIP2, MAL, MAP2K3, MARCO, MBD4, MCM5, MICOS13, MLC1, MYCBP, NCF1, NCOA1, NEDD4, NFATC3, NIBAN1, NOD2, PCCA, PCID2, PDE6A, PEPD, PFDN2, PIBF1, PIGU, PLA2G15, PPM1D, PRKCQ, PSMD14, PTMS, PYGO2, RASGRP2, RBSN, RHPN2, RPL41, RPS19, SAMD3, SCYL1, SELP, SF1, SLC26A3, SLC71A1, SMPDL3A, SNAP29, SPINK2, ST14, STK11IP, STT3A, SYNJ2BP, TARBP1, TBP, TESK2, TFE3, THOC5, TMCC1, TMED5, TMEM121B, TMEM44, TMTC4, TNFSF12-TNFSF13, TRIM44, TRIP13, TTYH2, TXLNG, UBE2G1, UCMA, WDR5, XPC, ZBTB16, ZNF385A, ZNF75A, ZNF813

Column: mmc4.xlsx-Module_gene_list-V36
Genes (130): ABCB4, ABLIM1, ACP3, ADK, AP5S1, AQP9, ARAP1, ATF6, ATP5F1D, ATP5PB, B4GALT7, BEX3, BIN1, BST1, CCL23, CD274, CENPM, CHM, COX7A2, CPA3, CPT2, DDIAS, DDX54, DENND5B, DUSP6, EEF1B2, EIF4E3, EML4, EMP1, ENKD1, EPCAM, EREG, FAM167A, FASTK, FUNDC2, GALNT10, GEMIN6, GGH, GIMAP7, GMPR, GOLGB1, GSTM1, HTR1E, IDI1, IGLL5, INO80C, JADE3, KCNJ2, KCNMB3, KHSRP, KLHL7, KLRK1, KMT5B, KXD1, LEF1, LILRB3, LMAN2L, LRP1, LST1, MAGEL2, MAK, MAL, MCM4, METAP2, MGRN1, MRPS33, MTMR3, MUL1, MYH10, N4BP2L2, NACC2, NDUFAF2, NELL2, NFIB, NKG7, NPEPPS, NUDT15, NUFIP2, NUP85, ORM1, OSBPL11, OXER1, PCNA, PHF2, PLA2G7, PLEKHG1, PLK1, POLR3H, PPP3CB, PSMD5, PTCD2, PTGES, RBMS1, REPS2, RNF24, RPL7A, RPS27, SACS, SCN1A, SDHB, SDK2, SELENOS, SERF1B, SERPINB2, SIPA1L2, SLC1A3, SLC27A1, STRADA, TAF6, TCP11L2, TIMM23, TLNRD1, TMEM43, TMEM54, TPP1, TSHZ2, TSPYL2, TTC27, UBE2J1, UBE2L6, UBL7, UNC93B1, VEPH1, VHL, VILL, VWF, WWOX, ZMAT2, ZNF430, ZWINT

Column: mmc4.xlsx-Module_gene_list-V37
Genes (128): ACYP1, ADIPOR1, ADTRP, ALX3, ANKAR, APOBEC3G, ARG1, ATP5MC1, BCR, BEND5, BMP2, CCDC107, CD86, CD8B, CDK5RAP3, CENPK, CIITA, CNOT11, CPA5, CPQ, CRIP1, CYP51A1, DCLRE1A, DCP2, DHFR, DHX36, EIF1AX, EML2, EOMES, EVL, F5, FAM131A, FAS, FCRL3, FEN1, FKBP2, GAPT, GATA1, GGA2, GGNBP2, GIMAP4, GLIPR1, GLP2R, GNLY, GPR174, GSTM2, GZMA, H3C14, HIP1, IMPA2, INTS1, IPO9, KIZ, KLHL9, LASP1, LBH, LCP2, LILRA6, LILRB2, LIPA, LRG1, LSM4, MAEA, MCM3, MCUR1, MED25, MGAT4B, MKI67, MNDA, MPHOSPH9, MTNAP1, MUC15, MYL9, NCAPH2, NECAP1, NLRP2, NOC4L, NOL10, NUSAP1, OR1L8, OTULINL, P3H1, PARL, PCSK1N, PML, POU2AF1, PPP1R14A, PRKCD, PTPN22, PTPRA, PUS10, PXN, RBBP4, RBM14, RCN2, RDH13, RIPK3, RRP12, RRP36, RTN4, S100P, SELP, SIGLEC1, SKAP2, SLC25A29, SLC40A1, SMARCD3, SP100, SPTAN1, STRN, SYCP2, TASOR, TCP1, TERF2IP, TEX10, TFRC, TNFRSF17, TSEN15, TSN, TSPAN8, TXN2, UBE2Q2, UNC50, VSIG10, WBP2, WDFY3, ZFR, ZNF614

Column: mmc4.xlsx-Module_gene_list-V38
Genes (125): ACKR2, ADGRE2, ANKRD13D, APOL6, APP, ASGR2, BAMBI, BCR, BICRA, C11orf52, CACYBP, CARD8, CASC3, CCN2, CCNB1, CD27, CHKA, CLEC11A, CLEC1B, COX16, CPA3, CRTAP, CRY2, CRYL1, CSDE1, CXCL8, DCTN5, DLD, DNTTIP1, DYRK3, EPS8L3, ERBIN, ESS2, FAM133B, FAM219B, FAM50A, FASLG, FCMR, FUZ, GALNT14, GATA3, GATD1, GMCL1, GPR6, HERC4, HLA-DQB1, HMMR, HOXC4, IDNK, IFT52, IL2RB, INSIG1, ITPR3, LAMP2, LILRB1, LIMK2, LPCAT2, LRP1, MACROD2, MCM2, MPZL1, MTA3, NAPSA, NEK2, NLGN2, NTNG2, NUBP2, OIP5, OR1G1, PADI4, PAICS, PAK1, PCGF1, PDE4DIP, PKIG, PLAGL1, PNN, PPP2R5C, PRKCB, PSMD2, PTX3, RABL2A, RANBP10, RETREG3, RIPOR3, RNF34, RPAP1, RPS6KA1, SEMA4F, SIVA1, SLA, SLC25A3, SLC39A6, SNRK, SNX15, SNX22, SPARC, SRD5A1, ST6GALNAC2, STRN4, SWSAP1, SYK, SYNGR3, TC2N, TFPT, TLR2, TMED9, TMEM87B, TOM1L2, TRIM65, TRMT10B, TSPO, UBE3A, URI1, USP48, VENTX, VPS13D, WASHC2C, WDR37, WDR74, WRAP53, XKR8, YWHAQ, ZFAND5, ZNF627

Column: mmc4.xlsx-Module_gene_list-V39
Genes (128): ACSL3, ANKRD36B, APEH, ATRN, BCDIN3D, BRMS1, BTBD3, C6orf89, CAD, CAPN12, CCAR2, CCNE2, CD300C, CDK2, CENPI, CRTAM, CSPG4, CSTF3, CTSH, CTSW, CYB5R2, CYP19A1, CYP27A1, DEFB123, DHRS9, DHX40, DMTF1, DNASE1L3, DNTTIP2, EBF1, EID3, FBXO11, FCER1A, FGL2, GALE, GASK1B, GCLC, GCNA, GKAP1, GLCCI1, GPR20, GRB10, GRK5, GSN, GSR, HHEX, HLA-DOB, HMOX1, HNRNPDL, HOPX, HTT, IDS, IL13RA2, JADE1, JAG1, JAK2, KRTAP19-6, LAT, LBR, LHFPL2, LILRB1, LPXN, LTBP1, MFAP1, MSRB2, MTX3, MUC13, NAA40, NCK1, NDUFA1, NEDD9, NLRP12, NNT, NOC3L, OCEL1, OGN, ORM1, PAQR9, PATJ, PHF1, PHF20L1, PIAS3, PIAS4, PITHD1, PLAAT4, POLA1, PPIH, PPP1R8, PRP4K, PTTG1, RAB37, RAN, RBBP6, RBIS, RCN1, RLN2, S100A12, SAFB, SCP2, SERINC1, SESTD1, SLC11A1, SLC22A17, SLC2A5, SLC35H1, SMC4, SNX6, SOCS1, ST8SIA1, STK16, SYTL4, TBX19, TLR1, TMEM11, TMEM126B, TMEM176A, TMEM176B, TMEM86B, TRAPPC2L, TXK, TXLNA, UBR1, UNG, XPR1, YME1L1, ZER1, ZNF138, ZNF394

Column: mmc4.xlsx-Module_gene_list-V40
Genes (116): ADAP2, ADRB2, AGPAT3, ALKAL2, ANKRD39, ANKRD46, ARHGEF7, BCAS2, BST1, CCNG1, CD96, CENPA, CENPH, CEP170, CHPT1, CHTF18, CILK1, COL1A2, COL7A1, CSF3R, CSNK1G2, CTLA4, DCUN1D1, DDI2, DENND1A, DENND3, DHX8, DNAJC17, DNAJC4, DNPEP, ELMO1, ENDOD1, ETS2, EXO1, EXOSC4, FCN3, FES, FHIT, FLT3LG, FOXD4L1, GALNS, GLYATL2, GNG7, GPN2, GPT2, H2AJ, H3C6, HDAC8, HERC4, HIPK1, HLA-E, HTATIP2, IFI30, IFT25, IRX1, ITGB7, ITK, KCMF1, KCNMB3, KIT, KLF8, LGALS3, LGALS3BP, LGALS4, LIME1, LPP, LST1, MGAM, MKNK2, MME, MMP9, MRE11, MRPL17, MRPS18B, MTRES1, NAAA, NCEH1, NFKBIZ, NME1-NME2, OLIG1, P2RY13, PGAM4, PLEKHG3, PLXDC2, PNOC, RAB21, RAB3IL1, RBM4, RCCD1, REL, RPL3, RPUSD2, SAP18, SBF1, SERGEF, SGMS2, SKP2, SLC16A10, SMOX, SNRPD2, SYT2, TACSTD2, TAOK2, TDRD7, TLR2, TP63, TRADD, TRIM73, TSEN54, UROS, VAMP4, WDR91, XCR1, ZNF148, ZNF346, ZNF561

Column: mmc4.xlsx-Module_gene_list-V41
Genes (116): ABCB1, ABHD8, ADA2, ADAM28, ADAMTSL4, ANGPTL2, ANPEP, ARCN1, BCAT2, BNIP1, BTN3A2, C1QB, C3AR1, C6orf120, CCDC88A, CCNB2, CD2, CDA, CDC42EP4, CENPF, CERKL, CHKB, COLEC12, CTSS, CUL4B, CYB5A, DAPK2, DCUN1D4, DHX15, DISC1, DNAJC28, DNAJC30, DNASE2, DR1, EDEM2, EDRF1, EIF4G2, FCRL3, GALNT6, GET4, GLB1L, GZMB, HINT3, HMGCL, IL18RAP, KIR2DL3, KLHL7, KMT2A, LCP2, LGR6, LSM5, MAGOH, MAMLD1, MEGF9, MOCS2, MRPL37, NCOR2, NSUN3, OAF, OR4C13, PBDC1, PCMTD2, PGM3, PIM3, PIP5K1B, PLA2G6, POGLUT1, POLR2J3, PPARD, PPARGC1B, PRF1, PRIM1, PTDSS2, PTPRK, PTPRN2, PYGB, RALBP1, RBM25, RBP7, RGL1, RNASE4, RNF121, ROBO2, RSBN1L, S100A8, SAMHD1, SCO2, SDC2, SF3A1, SFMBT2, SH2D1A, SH3GLB1, SHOX2, SLC19A1, SLC25A35, SRPRB, STMN1, STYXL1, SUCNR1, THUMPD3, TIMD4, TIMELESS, TMED8, TMEM204, TNS1, TOMM5, TRANK1, TRIM14, TRIM26, TRIOBP, TTI2, UBA3, UEVLD, USPL1, VSIR, YWHAB

Column: mmc4.xlsx-Module_gene_list-V42
Genes (118): ABHD3, ADORA3, ALOX5, ANKRD16, ARL4C, BARD1, BBS7, BCAT1, CACNA2D3, CAPG, CASP2, CCN2, CCNB1, CCNH, CCT7, CD19, CEP57, COL1A1, CSRP2, CTBP1, CTNS, CTSS, CUTC, DBNL, DDX59, DDX6, DIS3, DOCK9, DUSP8, ELP2, FA2H, FAM241B, FANCG, FCRL6, FLNA, FZD2, G3BP1, GADD45G, GAPVD1, GSDMD, GSTO2, H4C3, HS1BP3, IMPG2, INPPL1, IVNS1ABP, JAG1, JOSD2, KCTD17, KIF11, KIF23, KIF3B, KIFC3, KIR2DL2, KLC3, KLF1, KLRK1, LATS2, LDLRAP1, LGR4, MDK, MED21, MEGF8, MTMR14, MYO1B, NCSTN, NDUFAF7, NFATC2IP, NFKBIA, NIF3L1, NKG7, NRXN3, NUP62, OMA1, P2RY2, PABIR3, PDK2, PECAM1, PEX26, PGAM4, PHTF1, PITPNA, POLM, PRKCQ, PRMT3, PROK2, RAB2B, RBM5, RETREG2, RFNG, RIDA, RIGI, RNF138, RNF150, RPA2, SHC1, SLC6A6, SLIRP, STAT6, STOM, STOML1, TAPBP, TATDN2, TDRD1, TLR4, TMEM51, TMEM71, TMOD1, TMTC1, TTK, TUT4, TVP23C, UQCC2, USP53, VNN1, ZNF224, ZNF594, ZRANB1

Column: mmc4.xlsx-Module_gene_list-V43
Genes (121): ACSL5, ARF5, ARK2N, ARMCX1, ATP8B2, ATXN3, BAZ2A, BBC3, BNIPL, BORCS7, BZW1, C3orf62, C9orf72, CALHM6, CAPRIN2, CBX3, CD3E, CD96, CDC20, CNOT7, CR2, CSK, DCBLD1, DENND1A, DLG5, DUSP3, DXO, E2F2, EFHD1, EMILIN2, ERAP1, ESPN, FKBP4, FREM2, FRMD8, GBA2, GIMAP6, GM2A, GNA12, GPR6, GRM2, HIVEP2, HNRNPC, IGFL2, IGLL5, IL21R, KATNB1, KCNJ15, KIAA0513, KIR2DL1, LAMP2, LRRC25, LRRC8C, MICALL1, MME, MNAT1, MRPL23, MRPL55, MS4A4A, MUC1, NABP2, NOD2, NSFL1C, NT5C3A, OSTM1, PDK4, PFKFB4, PHIP, PLIN4, PLTP, PNMA3, PPFIA1, PPM1B, PRPS2, PTTG1, RBMX2, RCBTB2, RGL2, RPL26L1, RPS24, RPSA, RSRC1, RTL6, SETBP1, SFXN3, SH3GLB2, SLAIN1, SLC25A24, SLC46A2, SLC7A5, SLX9, SNU13, SNX12, SOX12, SRSF2, SUCNR1, SUOX, TARBP2, TCP1, TGFBI, TIMM17B, TLR5, TMEM255B, TNFAIP6, TOR1AIP2, TRA2B, TSC22D1, TSR3, TYMS, VDAC2, VPS29, VPS41, WNK1, XKR6, YAE1, ZDHHC18, ZMAT5, ZNF177, ZNF423, ZRANB2, ZSWIM8

Column: mmc4.xlsx-Module_gene_list-V44
Genes (122): ABHD4, ACAP1, ACP3, ADAM17, AIFM1, APEX1, APOBR, APOO, ASGR1, ASPRV1, ATP8B4, BEND2, BEX3, BRMS1, BST1, C1orf56, CCDC91, CD1A, CDK1, CHEK1, CLCN6, CLIC4, COL6A2, COP1, CPEB4, CREB3L2, CTRC, CYTIP, DACH1, DEPP1, E2F1, ECD, ECHDC2, EGFR, EIF4ENIF1, ELP6, FAM107B, FLCN, FOS, GIMAP7, GPAM, GTF2B, GUSB, GZMM, HECTD2, HHIP, HHLA2, HOOK1, HPSE, IDO1, IKZF5, IRAK2, KDM5C, KISS1R, KLF6, LAMP1, LCK, LILRA6, LNPK, LZIC, MACROH2A1, MAP2K6, MAPK13, MKNK1, MRPS15, MRTFB, MSH6, MTRF1L, MYBL2, MYL6B, NARS1, NFKBIZ, NLRP7, NR2C1, OGA, OR5P3, PARPBP, PAX5, PCYT1A, PEF1, PELI1, PFKFB2, PITPNC1, PPFIA1, PREB, PSG3, PSMC4, PTPN22, PXMP2, R3HDM4, RAB11FIP1, RAB15, RANBP3, REXO2, RIOK2, RNASET2, RTN4IP1, SARAF, SFXN1, SGK3, SLC1A5, SMPD1, SNX29, SPG21, SPINT2, SUPV3L1, SYTL2, TAB1, TAL1, TLR5, TMEM51, TNFRSF13C, TOMM7, TPI1, TRPC1, URB2, USP1, VNN2, WDHD1, WTAP, YIF1A, ZDHHC16

Column: mmc4.xlsx-Module_gene_list-V45
Genes (117): ADGRF5, AKAP8, ALDH6A1, ARHGAP25, ARMH3, ATP5MC2, BASP1, BCCIP, BCL6, C5orf24, CARD11, CCDC126, CD58, CDC23, CHCHD4, CHST2, CHSY1, CLCF1, CLEC2D, CLIC2, CLTC, CMIP, CNOT3, CORO1A, CPT1A, CRLS1, CTNNAL1, DAZAP2, DCTN4, DDX5, DHRS4L2, E2F5, EDAR, EEF1B2, EIF1, EMC2, EPHB6, ERF, ERGIC3, F5, FGF13, GATA3, GLMN, GZMA, GZMH, HOXB2, HSD17B7, IDH3B, IER3IP1, IMMT, ING1, IRF9, ITGAV, ITGAX, KCNJ2, KCNQ1, KCTD12, LAT2, LGALS1, LRRC26, MAN1A2, MANSC1, MAPK14, MC1R, MCAT, MED22, MED27, MFAP4, MMP2, MOB1B, MT2A, NCMAP, NLRP3, NR1I2, PARVG, PBX1, PDCD6IP, PLEKHG4, PLK4, POGK, POLR2K, PRNP, PSMC6, PTP4A3, RNASEH2A, RPAP2, RPL38, RSU1, SLAMF7, SLC22A4, SLC38A6, SLC9A1, SLF1, SORT1, SPATA2L, ST3GAL6, SUV39H2, TAF2, TAS2R7, TFCP2L1, TGFA, TLR8, TMEM161B, TMEM40, TMSB15A, TNFRSF8, TPM2, TRAM2, TRMT1L, TTLL5, UBE2Z, VPS16, VPS36, XKR6, ZACN, ZDHHC17, ZNF292

Column: mmc4.xlsx-Module_gene_list-V46
Genes (124): ACSL5, ALKBH1, AOAH, AP1M1, APRT, ARFIP1, ARMCX3, ARRDC1, ASAP1, ATF7IP, ATP11C, BACH1, BAG6, BASP1, BRI3BP, BUB1, C11orf58, C11orf71, C19orf12, CARD11, CAST, CC2D1B, CD3E, CDC20, CEMIP2, CENPA, CENPN, CISD2, COXFA4, CYP20A1, CYSTM1, DDX31, DRAM2, DYNLRB1, EIF2S2, EXOC2, EXOC6, FCGR2A, FOXA3, GBP6, GNG10, H2BC12, HBQ1, HVCN1, IGF1R, IL4R, IL7R, IRF4, ITK, ITPRIPL2, KLF4, KLRK1, KMT2D, LAMTOR2, LAS1L, LCE1F, LENG8, LIMA1, LMNB2, LTF, MAP3K20, MCL1, MCTP1, MED16, MEF2B, METTL3, NDUFA11, NLRX1, NUP133, OAT, PADI4, PAPOLG, PDCD2, PDE6G, PFN2, PLEKHG1, POGLUT1, POMGNT2, PRDM5, PROCA1, PTGR3, PTMA, PVRIG, RAB1B, RAB8B, REC8, SEC22C, SELL, SGSM1, SH2D2A, SLAMF7, SLC16A7, SLC38A6, SLC8A3, SMPDL3A, SMUG1, SNU13, SNX18, SPAG7, STEAP4, STX8, SYNJ1, TAPBP, TMED3, TMEM47, TNNI2, TOP2B, TSNAX, TUBB8, TYROBP, USP21, VCPKMT, VPS16, WDR4, YIPF6, ZCCHC2, ZKSCAN8, ZMYND8, ZNF266, ZNF350, ZNF763, ZNF785, ZP3, ZSWIM4

Column: mmc4.xlsx-Module_gene_list-V47
Genes (115): ADGRG5, AKIRIN1, ANLN, AP2S1, ASAP2, ASB7, BRAF, BRD9, BRWD1, CAPN15, CASP8, CD3D, CDC25C, CDK1, CDK7, CLEC4E, CTNNA1, DBR1, DGKD, EIF2B3, ELF2, ENG, ERCC8, ERO1B, EVI2A, FAM3C, FCER2, FOLR2, FPR2, FUT4, GTF2E2, GUK1, GZMM, HINT1, HIP1R, HLA-DRB1, HSD17B12, IARS2, IGSF9B, INPP5A, IRAK1, ITFG1, ITPKC, ITPRIPL2, KLHL28, KRABD3, LCK, LIN37, LNPEP, LST1, MADD, MAP3K6, MCEMP1, MED26, MED8, MEI1, MIGA1, MLKL, MORC2, MUC6, NBPF3, NDUFAF3, NDUFB9, NFKBID, NHLH1, NLRC4, NOTCH1, NOXA1, NRXN3, NSG1, ORC5, PAK1, PDE7B, PIH1D1, PNPLA1, PPP1R13B, PPP2R5E, PRAM1, PRPF40A, PTCD1, PTRH2, PUDP, RFC3, RGS2, RHOB, RHOU, RNF213, RPL8, RPS13, RPUSD1, SASS6, SCN3A, SERPINA1, SFT2D2, SLAMF7, SLC39A8, SLC7A6, SLU7, STAT2, SULT1A2, TIMP2, TNFRSF1B, TNFSF12, TOLLIP, TREM1, TRIM9, UBE2Z, UBR4, USP8, ZFHX3, ZNF239, ZNF341, ZNF563, ZSCAN29, ZSWIM1

Column: mmc4.xlsx-Module_gene_list-V48
Genes (115): ACD, ACSL1, AKT2, ALOX15, ARID4A, ARL11, ARMC8, ASPHD2, ASPSCR1, BTAF1, CALCRL, CALHM6, CALML4, CD28, CD3E, CDC25A, CDK2, CEP20, CHUK, COMMD2, CTBP2, CTDP1, CYC1, DDX10, DERL3, DOCK10, DRC3, DSC1, EHHADH, ERGIC2, FFAR3, FLVCR1, FUT3, GCSAM, GLT1D1, GLUL, GOLGA1, GOLM2, GSTP1, GZMA, H1-3, HAVCR2, HECTD1, HMGN5, IKBKG, INSL3, ISG20, KCNJ5, KCTD12, KDM2B, KRT73, LCAT, MBOAT7, MED18, MERTK, MFHAS1, MFSD1, MICA, MIMS2, MRPL36, NHP2, NPL, NPY1R, NUBPL, OSBPL7, PARVB, PKIG, PLA2G4B, PLEKHB2, PLPPR2, PRPF38A, PRPF40A, RAB35, RBM47, RHEX, RNF130, RPL14, RPL6, RPL7L1, RPS15A, RPUSD3, SBDS, SEL1L, SETD4, SH3BP1, SIGLEC5, SLC27A2, SLC2A14, SNRNP25, SNU13, SPAG5, SRGAP1, SRSF10, SRSF7, ST13, STING1, STX10, TACC1, TCEAL3, THRAP3, TIMM10, TMEM143, TMEM154, TMOD3, TRA, TRIP13, TSPAN4, UTP6, VPREB1, VPS50, ZCCHC17, ZDHHC12, ZFP90, ZNF132, ZNF699

Column: mmc4.xlsx-Module_gene_list-V49
Genes (105): AAAS, ACP3, ADGRG3, ANO10, APBA2, ARSD, ATG4D, ATXN7L2, BCL2, BET1, BTBD7, CACNA1E, CALD1, CCDC25, CD24, CD93, CDK4, CDKL1, CERS2, CKB, CLDN23, CPEB3, DICER1, DLGAP5, DRC4, DUSP6, DYNLT1, EIF3I, ELL, EPC2, ERV3-1, FCRL2, GALNT2, GCSAML, GID8, GNPDA1, GPR108, GZMB, HDAC7, HLA-DOA, IFIT1B, INSIG2, ITPR2, MAP3K1, MAP4K3, MBIP, MCOLN1, MICB, MTR, MXD1, MYO7B, NEU4, NOL6, NOP56, NPC1, NUP98, OTUD4, PAK1, PARP1, PARP12, PARP6, PCSK7, PGGT1B, PHF19, PLPPR4, PRSS50, PSPC1, PTPA, QPRT, RALY, RANGRF, RBKS, RBPJ, RNF6, RPGRIP1, SGK1, SGO2, SH3PXD2B, SLAMF1, SLC6A9, SNX30, SRPK2, STRBP, SYK, TAF1A, TAP2, TARP, TNFSF13, TNPO1, TOP1, TOPORS, TSPAN17, TTYH3, TUBGCP6, TVP23B, UXS1, VCF2, XRCC5, YRDC, ZCCHC9, ZNF613, ZNF655, ZNF691, ZNF700, ZWINT

Column: mmc4.xlsx-Module_gene_list-V50
Genes (103): ACAA2, ADAM8, AIF1L, AK2, AMD1, ARMC7, ARPP19, ASB7, ASF1A, ATP11B, ATP1B2, BRD8, BSDC1, BTBD3, BTC, BTG3, C1orf162, CASP6, CD2BP2, CD3G, CD96, CDC37L1, CDC45, CHCHD6, CMTM1, CSF3R, CTDSP2, CXCR4, DPEP3, EDC4, EFNA1, ENDOG, EPN2, F5, FAM124B, FBXO42, FPR1, FXR2, FXYD6, GDPD3, GP6, GPA33, GPAT4, ITGAM, JARID2, KPNA3, LHFPL2, LILRB1, LRRK2, LSS, LYPD2, MAPKAP1, MDFIC, MED15, MLLT10, MPHOSPH10, MRPL44, MRPS18A, MYL4, MYO1D, NCAPD3, NCOA6, NOP58, NOX4, OR9A4, ORMDL1, PAPPA2, PAQR6, PARN, PARVB, PDLIM5, PIGY, PIP4K2A, PKNOX1, PLSCR1, PPARG, PPP2R5D, PSG9, PTAFR, PTGES2, RSPH3, SECTM1, SNRPF, SRD5A3, STK36, SUGP2, SURF1, SURF4, TAB2, TESPA1, TLE5, TLR4, TMC8, TOB1, TPRG1L, TXNDC12, UBASH3A, UCP2, ULK1, VPS26B, VPS51, WDR41, ZNF106

Column: mmc4.xlsx-Module_gene_list-V51
Genes (102): ACTR3B, AIG1, AIMP2, ANGEL2, ANKRD55, ATP6V0D1, BCL2L2, C17orf67, C1orf174, C1orf74, CALHM2, CCDC186, CD1D, CENPW, CMBL, CMTM2, CNOT4, COL25A1, CUBN, CYB561D1, DAP3, DBI, DERL1, DKK3, EDEM1, EHD1, EIF3G, ELOVL5, ELP4, EMC6, ERI3, EVI2A, EXOC8, FCGR2A, FMNL2, GPHRB, GPR19, GRINA, GZMM, HLA-DOB, HMBOX1, HMGB2, HYDIN, INTS15, ITGA3, JTB, LONRF1, LRRC14, LSM6, M6PR, MANSC1, MAP2K6, MAPK13, MEP1A, MGLL, MID2, MLLT6, MT1F, MYBPC3, MYL5, NOPCHAP1, ODF2, ORC6, PAF1, PARP9, PDZK1IP1, PHOSPHO1, PIK3R2, PINK1, PLEKHM1, PLXDC2, POP5, PUM1, RALGAPA2, RNPC3, RPAP3, SELE, SIRPB1, SNURF, SNW1, SOCS4, SREBF2, ST6GALNAC1, STEAP4, TACSTD2, TAF6L, TBC1D25, TFDP1, TM9SF2, TMEM59, TRIM56, UPP1, USP6, VPS41, WDR20, XPNPEP1, ZBTB4, ZFTRAF1, ZNF135, ZNF277, ZNF93, ZWILCH

Column: mmc4.xlsx-Module_gene_list-V52
Genes (103): AGPS, ALOX5, ALPL, ARHGAP18, ASCC3, ATF4, ATF6B, ATG10, ATP2C1, BTN3A2, BYSL, C19orf12, CABP5, CALCOCO1, CAMKV, CCDC12, CCR9, CD320, CDC42EP3, CEP76, CFLAR, CHAF1A, CIAO1, CNN2, CNOT6, COTL1, CPVL, CRBN, CSNK2A3, CTSE, CYTH2, DCAF16, DMXL1, DPY19L1, EIF4EBP2, EMP1, FANCD2, FGF13, FLI1, FOXM1, FPR3, FUT2, GABRE, GADD45GIP1, GATA1, GPD2, GPER1, GZMH, HINT2, HNRNPUL1, LLGL1, LPIN2, LSMEM1, MAK16, MAPK14, MTCP1, MXRA7, MYCT1, NCDN, NDUFV2, NET1, NIBAN2, NIT1, OXNAD1, P2RY12, PBK, PES1, PMP22, PPP2R3C, PTPRK, PTTG2, RAB3GAP1, RPA4, RRP15, RUNDC1, SCNN1A, SETD1B, SFMBT1, SLC10A2, SLC15A3, SLC35B1, SLC38A1, SNRPB2, SPATA2, SSR1, STRN3, TACC3, TAOK1, TGFBR2, TGM2, THUMPD2, TLR1, TLR2, TLR7, TMCC2, TMEM144, TMEM14B, TOX, TRIM25, WDR13, ZCCHC14, ZNF417, ZNF484

Column: mmc4.xlsx-Module_gene_list-V53
Genes (96): ADAMTS1, ADGRF5, AHSA1, ARHGAP30, ATAD3A, BAX, BCL2L1, CCM2, CD163, CD19, CD200, CD4, CDADC1, CDC42BPA, CENPK, CHAF1B, CLEC10A, CNTNAP1, COL18A1, DCAF1, DEPDC1B, DPCD, EGLN1, EWSR1, FAM156A, GBP4, GGT1, GGT5, GINS2, GPR15, GTF2H4, H2AC21, HACD3, HACL2, HERC3, HIPK2, HRAS, INIP, INPP4A, ITPRIP, JMJD4, JUND, KIR2DL5A, KLHL20, KPNB1, LY6G6D, LY96, MAP2K1, MAP3K12, MAPK1, MED15, METTL25, MRPL11, MUTYH, MVB12A, NADSYN1, NREP, NRXN3, PAFAH1B1, PFKFB3, PID1, POFUT2, POLL, PPM1G, PPP2CA, PPP2R3A, PRR12, PSME3IP1, PTAFR, PURB, RAB33B, RAMP1, RPF1, SELENOM, SIMC1, SLC27A5, SLC2A6, SLX1B, SURF2, SVIL, TCIRG1, TFPI, TIGIT, TMEM255A, TRIM38, TRIM43, TTC3, UBTD2, USP30, UTP3, VARS1, ZMYND12, ZNF280D, ZNF324, ZNF420, ZRANB2

Column: mmc4.xlsx-Module_gene_list-V54
Genes (94): ABCC3, ADAT3, ADRM1, AICDA, ALS2, ANKRD22, ARHGAP24, ARHGEF10, ARSB, ATE1, ATP1B1, BCL6, BLOC1S1, BST1, CARD9, CASP4, CCDC174, CCDC51, CLMB, COPG2, COX14, ETV7, F13A1, GABBR1, GCNT4, GINS1, GPATCH2L, GPC2, GZMK, HCCS, HCK, HEG1, HK1, HLA-DMA, HLA-DRA, IDUA, IK, ING3, INPP5B, KBTBD7, KIFC1, LYSMD3, MEF2D, MICAL2, MIF4GD, MOSPD2, MRPL22, MRPS22, MX2, NACA, NEK1, NHERF1, NIPAL3, NME1-NME2, NPC2, OTULIN, PAFAH1B2, PELI2, PER2, PGPEP1, PIP4K2B, POLR3E, PRDX2, PTPN1, RAB11A, RCN3, RIOX2, RMND1, RPL9, RRP7A, SLC37A3, SLC38A5, SMAD3, SMN1, SNCB, SNRPA1, SNX4, ST8SIA5, STAT5B, THAP12, TM2D1, TNFRSF10B, TRAF3, TRAPPC9, TRIB1, TXNRD1, UVRAG, ZNF28, ZNF329, ZNF428, ZNF480, ZNF554, ZNF608, ZNF721

Column: mmc4.xlsx-Module_gene_list-V55
Genes (95): ABHD18, AGTPBP1, AK7, ANGPTL6, APPL1, ARSA, ATP5ME, ATP9A, BLMH, BROX, CAMK1D, CCDC88B, CCNC, CCR2, CD248, CDC16, CNPPD1, CPNE1, CPSF4, CSTF3, DAPP1, DAXX, DCPS, DDX3X, DDX50, DENR, DIP2A, DNAAF11, EDNRB, ENPP4, EVI5L, FADS1, FER, FRYL, FSD1, FUT7, FYRD1, GINS4, HAX1, HLA-DMB, HLTF, HOOK3, HPCAL1, HPSE, ITM2A, KCNK12, KHNYN, KLF13, LMO4, LPAR1, MED14, MSS51, MTHFS, NEO1, NPIPA1, NSF, OR2T8, PDCL3, PDLIM1, PIGK, PIGT, PLXDC1, PLXND1, PPID, PPIL2, PRKDC, PSMB9, RAB5IF, RBM39, RHAG, RPA1, RPL32, RPS28, RPS6KA2, SAT1, SEC31A, SERF2, SFTPD, SIRAL1, SLC26A8, SLC35E3, SLC4A1AP, SLC67A2, SMPD3, SUGP2, SULF2, TAX1BP1, TCAIM, TENT5A, THOC2, TLR4, TMEM254, TREM2, TULP1, VASP

Column: mmc4.xlsx-Module_gene_list-V56
Genes (84): ABHD5, ADA2, BOD1L1, CCSER2, CD247, CD302, CDK14, CDK5RAP2, CDRT4, CLK2, COA8, COG2, COMMD8, CPT1B, CSE1L, DENND1B, DGKB, DNM1L, EIF5B, ENO3, FAM110A, GALNT3, GALT, GJB6, GJC1, GLT1D1, GPSM2, GUCY1A1, H2AC6, HEY1, HYAL2, ICOS, IGF2BP2, INTS9, KCTD12, LRRC56, LYN, MED20, MIDN, MPP1, MPST, MRTFA, MSH3, N4BP2L1, NCAPD3, NDRG3, NSD3, NT5DC2, NUP155, ORAI1, P3H3, PANX1, PBX4, PCNX4, PLEK, PPP1R10, PPWD1, PRKAG1, PSME4, RAPSN, RBMS1, RUNDC3A, SDHA, SEMA4G, SGPL1, SIKE1, SIRPA, SLC25A47, SLC35C1, SNRNP70, SRD5A3, SSBP2, SUSD1, TDRD10, TGOLN2, TMBIM6, TMED7, TXNDC15, UPF3A, USP10, VPS53, ZFP36L1, ZKSCAN7, ZNHIT2

Column: mmc4.xlsx-Module_gene_list-V57
Genes (88): ACOT13, ACVR1B, ADNP2, AKAP13, AKIP1, ANAPC10, ASB7, ATP1B1, ATP6V1G2, ATXN1, B4GALT6, BMP2K, BPNT2, BST2, CDK4, CENPL, CIT, CORO6, CRY1, CSNK2A1, CXCR2, CYYR1, DENND5A, ECRG4, EIF6, EXT2, GAL3ST4, GOLGA2, GPR171, IPO8, KCTD13, KIAA0408, LHCGR, LIME1, LIMS2, MGME1, MRE11, MRPL45, MTRR, NCKAP5L, NCKIPSD, NDUFAF7, PBRM1, PCMTD1, PGRMC1, POLD3, PRAF2, PTAFR, PTDSS1, PUSL1, RAPGEF1, RGL4, RNF11, RNLS, RPL5, RPLP0, SAP130, SCGB3A2, SDCCAG8, SH3BP5, SHLD2, SLC15A3, SLC27A6, SLC41A2, SLCO3A1, SOCS4, SQSTM1, SYAP1, TAOK2, TATDN3, TFAP4, TM2D2, TMEM41A, TNFAIP2, TOE1, TREM1, TRIM58, TRMT10C, TUFM, TVP23B, UBE2C, VAMP1, VWA8, XKRX, ZMYND15, ZNF680, ZNF768, ZSCAN16

Column: mmc4.xlsx-Module_gene_list-V58
Genes (91): AGPAT3, AKT1, AKT1S1, ALKBH5, ANKRD17, AP1G1, AQP9, ASXL2, ATP1B1, ATP2C2, ATP5IF1, BBOF1, C19orf25, C1orf115, C6orf136, CA11, CASP1, CASP9, CATSPER2, CCDC71, CDC20, CLASP1, CWC15, DECR2, DHRS12, DNASE1L1, DROSHA, EBNA1BP2, ELOVL1, ENTPD1, F2RL1, FARSB, FBXL4, FCGBP, FOXC2, FOXRED2, GCNT2, GIPC1, GPX7, GTSE1, HNRNPA2B1, ICAM4, IL32, INPP5E, IRAK4, ITM2B, KLF5, LGALS3, LST1, MAPK14, MCM9, MCTP1, MEIS1, MRPS31, MSMO1, MTG2, NUDT16L1, NVL, OPN3, P2RY6, PAAF1, PCDHB8, PHF14, PPP1R1C, PSMB8, PUS1, RASSF4, RB1, RBMS1, RDX, RIN2, RNF41, RPL12, RPS25, SKP1, SLC20A1, SMIM12, SNRNP35, SOFU1, SPOCK2, TET2, TLR8, TMEM255A, TMEM39A, USP34, UVRAG, VEZF1, WRNIP1, XAB2, ZBED4, ZNF493

Column: mmc4.xlsx-Module_gene_list-V59
Genes (84): ABHD10, ATP6V0A1, BPTF, C15orf40, C9orf40, CD300LF, CDC42EP1, CNOT8, DAB2, DAD1, DCAF13, DEFA4, EHMT1, EIF2B5, EIF2S3, ENO2, EPB42, FBP1, FBXO28, FCER1A, FGF6, GPATCH1, GUCD1, HLA-G, IBTK, IFNGR1, IL10, INTS4, KIF5B, KLHL15, LAMP2, LBR, MAF1, MAN2B1, MAP4, MAPK8IP1, MELK, MFN1, MIDEAS, MYD88, NFRKB, NMI, NRCAM, NRP1, NT5E, OBSCN, OTULINL, PADI4, PEBP1, PHF14, PIGP, PPM1A, PPM1B, PPM1F, PPP6R1, PRCP, PRMT2, RAB3GAP2, RTN1, SAAL1, SF3A2, SLC25A36, SLC9D1, SMAP2, SMARCB1, SRI, ST14, STIM2, SUGT1, TARDBP, TARP, TBC1D13, TCERG1, TCF25, TCTN3, TMX1, TRAK1, TUBB4B, UBTF, UNC119, UPF3B, VPS33A, ZNF689, ZNF696

Column: mmc4.xlsx-Module_gene_list-V60
Genes (79): ABCC3, ABTB1, ADHFE1, AHSP, ALG9, ANXA4, ATAT1, C9orf78, CABIN1, CCDC85B, CCNT2, CD3D, CGGBP1, CKAP4, COMMD3, CRACDL, CRELD2, CTNNBL1, DEFA1, DENND4C, DLL1, DTYMK, EEF1AKMT1, ERMARD, FAM234A, FPGT, GGT1, GIMAP7, GOPC, GSTM4, H3C12, HSPD1, IFNGR2, INO80B, INPP5D, KAT2A, LYPLA1, LZTR1, MAGEE1, NUP98, ODF2L, ORC1, PACSIN1, PALB2, PDPN, PF4V1, PHAF1, PHB1, PIGX, PPP1R14B, PRRC2C, PTPRE, RAB7A, RNF180, RPS21, RRAGC, S1PR3, SEC14L4, SESN1, SIAE, SLC27A3, SLC8B1, SPNS1, SRPK2, TBL3, TCP11L1, TM9SF4, TNFSF13, TP53BP1, TPK1, TRIM10, TSLIG3C, UFL1, USP48, VPS18, ZC3HC1, ZCCHC7, ZNF347, ZNF45

Column: mmc4.xlsx-Module_gene_list-V61
Genes (85): ACTR8, ANAPC13, ARL4A, ATG5, B4GALT3, BCCIP, BCLAF1, C6orf47, CALCOCO2, CAMKMT, CCR3, CD1D, CD3E, CLDN15, COX4I1, CRB2, CRCP, CTPS2, DENND1B, DHX32, FAM117A, FAM151B, GCC2, HEATR6, HEBP2, HK1, HSPA1B, IMP4, IRF1, ITGB1, ITK, JAG1, KARS1, KIF3C, KLK10, LSM3, LUC7L2, MANF, MAP3K14, MCL1, ME2, MED12, MLH3, MLLT1, MSI2, NAGLU, NFX1, NOS3, NSD2, NUCLEOLIN, P2RY13, PCDHB4, PCED1A, PDK1, PFKFB4, PGBD3, POLE2, PPM1G, PRR3, PSD4, PUS7, RABGEF1, RBM41, SAMD14, SCAND1, SERTAD2, SLC35A3, SLCO2B1, SMAD5, SMU1, SON, SPDYE1, SRI, STMN1, SUMO4, TBX1, TCF3, TFG, THRB, TIMM23, TIMP2, TRIM8, TTLL12, ZBTB24, ZBTB44

Column: mmc4.xlsx-Module_gene_list-V62
Genes (77): ABRACL, ACBD4, AIFM1, ALDH4A1, ALG3, ARID3B, ARMC12, ARMCX6, ATG2A, ATP8A1, ATXN2L, CARM1, CD3G, CHMP1A, CLC, CLDN8, CRAMP1, CREB1, CSF2RA, DCAF5, DCN, DHRS7, DORIP1, EXOSC5, FAU, FBXL3, FLYWCH1, FPR2, HSPA6, IL1B, INSR, ITGAX, LFNG, MCM5, MTERF3, NAPG, NCOR2, NEK6, NME4, ORC2, P2RY6, PHYKPL, PLSCR3, POMT1, PUS7L, QKI, RAD51C, RBM47, RENBP, RFX5, RIT1, RPE, RTCA, SCARB2, SCPEP1, SEC13, SIRT4, SLAMF6, SLC22A23, SLC24A3, SLC26A8, SLC3A2, SLC46A3, SLC6A9, SLC7A7, TBCB, TGFBRAP1, TICAM1, TRADD, TYW1, UBE2J2, UBE2S, XBP1, ZKSCAN5, ZNF10, ZNF133, ZNF22
